Paper: PMC7185116
Source: Rummagene, which extracts columns of genes from supplementary tables. Genes are given as human symbols even where the study used another organism, and not in the table's order.

Column: aging-12-102973-s001..docx-0-Gene
Caption: Thermo Fisher Scientific, USA. The 206 amplicons included in this panel are summarized in **Supplementary Table 1**
Genes (20): ASXL1, BCOR, CEBPA, DNMT3A, EZH2, FLT3, GATA2, IDH1, IDH2, KIT, KMT2A, KRAS, NPM1, NRAS, PDGFRA, PHF6, RUNX1, TET2, TP53, WT1
